Paper: PMC10130491
Gene lists read by software from the paper's tables and supplementary files (Rummagene). Names were converted to human gene symbols, whatever the organism studied; row order is not kept.

Column: main.nxml--Gene; main.nxml--Unnamed_1
Caption: effects of SFP and LFP treatments on broiler intestinal gene expression are summarized in **Table 6**  Effect of fermented products on broiler intestinal gene expressionGene2CATSODMUC2ZO-1OCLNCLDN
Genes (5): CAT MUC2 OCLN SOD1 TJP1
